Paper: PMC7752167
Source: Rummagene, which extracts columns of genes from supplementary tables. Genes are given as human symbols even where the study used another organism, and not in the table's order.

Column: CTM2-10-e257.nxml--Target_of_cargo
Caption: growing number of studies about the roles that miRNAs play in drug resistance (Table **1**)  The role of exosomal nucleic acid cargo in inducing therapy resistancemTORSOCS3ATK1ATKALOX15FOXO3TGF‐βCCNG2ONECUT2ING5, p27PTENFBXW7, MOAP1APAF1STMN1Bmi1, MRP5XIAPATG5FOSL2miR‐129miR34/449miR‐151aAUF1miR‐141ELAVL1miR‐132miR‐122miR‐1270
Genes (14): BTK, ELAVL1, ONECUT2, PTEN, CCNG2, XIAP, APAF1, HNRNPD, FOXO3, SOCS3, FOSL2, ALOX15, ATG5, STMN1
